Paper: PMC2978385
Source: Rummagene, which extracts columns of genes from supplementary tables. Genes are given as human symbols even where the study used another organism, and not in the table's order.

Column: gkq757.nxml--Gene
Caption: the single-bait/dual-reporter system. The results of the screening using this system are summarized in **Table 1.**  Single-bait screening of mouse brain and human ovary cDNA librariesMouse brain cDNA library (3.22 × 106 clones)MBD2KLF6KLF3KLF4HERP1HERP2KLF2KLF5KLF7SCAND1ZIC1PLZFaHuman ovary cDNA library (2.78 × 106 clones)MBD4
Genes (11): HEY1, HEY2, KLF2, KLF3, KLF4, KLF5, KLF6, KLF7, SCAND1, ZBTB16, ZIC1
